Paper: PMC11950178
Source: Rummagene, which extracts columns of genes from supplementary tables. Genes are given as human symbols even where the study used another organism, and not in the table's order.

Column: 41598_2025_Article_93754.nxml-Table_11-Type
Genes (7): F10, F11, F12, F3, F5, F7, F8

Column: 41598_2025_Article_93754.nxml-Table_16-No; 41598_2025_Article_93754.nxml-Table_17-No; 41598_2025_Article_93754.nxml-Table_22-No; 41598_2025_Article_93754.nxml-Table_23-No; 41598_2025_93754_MOESM1_ESM.pdf-13-Unnamed_0; and 2 more
Genes (10): ATP5PF, F10, F11, F12, F2, F3, F5, F7, F8, F9

Column: 41598_2025_93754_MOESM1_ESM.pdf-1-Unnamed_1
Genes (11): ATP5PF, F10, F11, F12, F2, F3, F5, F7, F8, F9, ID1

Column: 41598_2025_93754_MOESM1_ESM.pdf-5-Unnamed_0
Genes (9): ATP5PF, F10, F11, F12, F3, F5, F7, F8, F9

Column: 41598_2025_93754_MOESM1_ESM.pdf-10-Unnamed_0; 41598_2025_93754_MOESM1_ESM.pdf-17-Unnamed_0
Genes (8): ATP5PF, F10, F11, F12, F5, F7, F8, F9

Column: 41598_2025_93754_MOESM1_ESM.pdf-12-Unnamed_0
Genes (8): ATP5PF, F10, F2, F3, F5, F7, F8, F9

Column: 41598_2025_93754_MOESM1_ESM.pdf-14-Unnamed_0
Genes (9): ATP5PF, F11, F12, F2, F3, F5, F7, F8, F9

Column: 41598_2025_93754_MOESM1_ESM.pdf-22-Unnamed_0
Genes (7): F10, F11, F12, F7, F8, F9, MAMLD1
